Paper: PMC11618686 (part 8 of 12)
Source: Rummagene, which extracts columns of genes from supplementary tables. Genes are given as human symbols even where the study used another organism, and not in the table's order.

Column: 42003_2024_7289_MOESM4_ESM.xlsx-Fig_4b_7_xls-names
Genes (886): AAK1 ABHD17A ABI3 ACAP2 ACTG1 ADAR ADAT2 ADGRE5 ADGRG1 AGTRAP AHCTF1 AHNAK AIF1 AKAP11 AKAP13 AKAP9 ALOX5AP AMBRA1 ANAPC11 ANAPC5 ANKRD36 ANP32B ANXA1 ANXA2 ANXA2R ANXA5 ANXA7 AOAH AP1G1 AP1S2 APMAP APOBEC3G APOL6 APRT AQP3 ARGLU1 ARHGAP25 ARHGDIB ARHGEF6 ARID5B ARPC1B ARPC3 ARPC5L ASCC3 ASXL1 ATM ATP13A3 ATP2B1 ATP5F1A ATP5F1E ATP5MF ATP5MG ATP6AP2 ATP8B2 ATRX BAIAP2L1 BANF1 BAZ2B BCAP31 BEX3 BHLHE40 BIRC3 BSG BTF3 BTG2 BTG3 BZW1 C12orf75 C1orf162 C1orf21 C21orf91 C9orf78 CALCOCO2 CALM2 CALM3 CALR CAMK4 CANX CAPNS1 CAPZA1 CARD16 CARHSP1 CASP3 CASP4 CASP8 CASP8AP2 CBLL1 CBX1 CBX3 CCDC141 CCDC167 CCDC66 CCDC85B CCL4 CCL5 CCM2 CCND3 CCNDBP1 CCNG2 CCNI CCNL1 CCNQ CCR4 CCR7 CCZ1 CD2 CD226 CD27 CD28 CD300A CD3D CD3G CD4 CD44 CD5 CD52 CD55 CD59 CD63 CD69 CD7 CD74 CD79B CD81 CD82 CD8A CD8B CD96 CDK2AP2 CDKN1B CDV3 CEACAM21 CEBPB CEP164 CEP57 CERK CFAP97 CFL1 CFLAR CHCHD2 CHCHD3 CHMP5 CHMP7 CHST11 CIAO2B CISD3 CKLF CLDND1 CLEC2B CLIC3 CLINT1 CLIP1 CLSTN1 CLTA CMC1 CMC2 CMTM7 CNN2 CNPY3 CNST CNTRL COA6 COMMD6 CORO1B COTL1 COX20 COX7C CPNE2 CRBN CRIPT CSGALNACT1 CSK CST3 CST7 CSTB CTLA4 CTSA CTSD CTSW CWC15 CX3CR1 CYBA CYC1 CYLD CYRIB DAPP1 DCP2 DDB2 DDIT4 DDX17 DDX21 DDX60 DDX60L DENND10 DENND2D DERL2 DGCR6L DGKA DGKZ DNAJB6 DNPH1 DNTTIP2 DOK2 DPP7 DSTN DUSP16 DUSP2 DUSP4 DUT DYNC1H1 DYNLL1 DYNLRB1 DZIP3 EAPP EDEM1 EDEM3 EEF1B2 EEF2 EEIG1 EFHD2 EHD1 EIF1AY EIF2AK2 EIF3A EIF3D EIF3H EIF3K EIF4E3 EIF4EBP2 ELF1 ELF2 ELK3 ELOVL5 ELP2 EMB EMC10 EML4 ENSA EPB41 EPSTI1 ERAP2 ERGIC3 ERO1A ETF1 ETFB ETS1 EVI2B EVL EZH2 EZR F5 FAM107B FAM120A FAM177A1 FAM219B FANK1 FAS FCER1G FCGR3A FCMR FCRL3 FCRL6 FDFT1 FGFBP2 FGFR1OP2 FGR FHIP2A FKBP1A FKBP2 FKBP5 FLOT1 FNBP1 FOXN3 FOXP1 FOXP3 FTH1 FUS FUT7 FXYD5 FYB1 G3BP2 GABARAPL2 GADD45A GALM GAPDH GARRE1 GATA3 GBP1 GBP2 GBP4 GBP5 GCHFR GDI2 GIMAP7 GLB1 GLRX GLUL GMFG GNG2 GNLY GNPTAB GOLGA5 GOLGA8A GOLGA8B GPR155 GPR183 GPR65 GPSM3 GPX1 GSTK1 GSTO1 GSTP1 GTF3C6 GUK1 GZMA GZMB GZMH GZMK GZMM H1-2 H1-4 H2AC20 H2AZ1 H2AZ2 H3-3B H4C3 HACD1 HADHB HAPLN3 HAUS1 HBA2 HBB HCLS1 HCST HEBP2 HECA HERC5 HERPUD1 HIGD2A HIVEP2 HK1 HLA-A HLA-C HLA-DMA HLA-DPA1 HLA-DQA1 HLA-DQB1 HLA-DRA HLA-DRB1 HMGN1 HMGN3 HMOX2 HNRNPDL HNRNPLL HOPX HOXB2 HPGD HSH2D HSP90B1 HSPA5 HSPA8 IBTK ICA1 ICAM2 ICAM3 ICOS ID2 ID3 IDH2 IFI16 IFI6 IFIH1 IFIT3 IFITM1 IFITM2 IFITM3 IGBP1 IKBKE IKZF2 IL10RA IL2RA IL32 IL6R IL7R INTS8 IRF2 ISG15 ISG20 ITGAL ITGB1 ITGB2 ITK ITSN2 JAML JMJD1C JPT1 KARS1 KAT2B KDSR KGD4 KIAA0040 KIF20B KLRB1 KLRD1 KLRF1 KLRG1 KMT2A KRT10 KTN1 L3MBTL3 LAMP1 LBH LDHB LEF1 LEPROTL1 LFNG LGALS1 LGALS3 LGALS8 LGALS9 LIMD2 LIMS1 LITAF LMNA LPAR6 LRP10 LSM7 LTB LTN1 LY96 LYAR MAD1L1 MAF MAL MALT1 MAN1A2 MAP3K1 MAP3K5 MAP4 MAP4K1 MAP7D1 MAPK1 MAPRE2 MAT2B MCL1 MDH1 MECOM MED10 MGAT4A MIB2 MIIP MLKL MOB3A MPRIP MRPL10 MRPL58 MRPS31 MSL3 MSN MT-ATP6 MT-ATP8 MT-CO1 MT-CO2 MT-CO3 MT-CYB MT-ND1 MT-ND2 MT-ND3 MT-ND4 MT-ND4L MT-ND5 MT1E MT2A MTERF4 MTHFD2 MX1 MYBL1 MYDGF MYH9 MYL12A MYO1F MZT2A N4BP2L1 NABP1 NAP1L1 NAP1L4 NBEAL1 NBN NCF4 NCKAP1L NCOA3 NCOA4 NCOR1 NCOR2 NCR3 NDUFA13 NDUFB3 NDUFB4 NDUFB8 NDUFV1 NECAP2 NFKBIA NIBAN1 NICOL1 NKG7 NKTR NLRP1 NMT2 NOP10 NOP53 NOSIP NPAT NPRL2 NSD3 NSUN6 NT5C3A NUCB2 NUCKS1 NUCLEOLIN NUDC OAS1 OAS2 OAZ1 OCIAD2 ODF2L OGDH OGT OOEP OPTN OSBPL8 OTUB1 OTUD5 OTULIN P2RY10 P4HB PACS1 PAG1 PAK2 PAPSS1 PARP12 PARP14 PARP8 PARP9 PATL2 PAXX PBDC1 PBXIP1 PCBP1 PCMTD2 PCSK7 PDCD4 PDE4B PDE6D PDHB PDIA3 PDP1 PET100 PEX2 PFDN4 PHACTR2 PHF11 PHF14 PHF19 PHIP PIH1D1 PIM2 PIP4K2A PITPNC1 PKIA PKM PLAAT4 PLAC8 PLEC PLEK PLEKHA7 PLEKHF1 PLP2 PMAIP1 POLR1D POLR2I POLR2J POP5 POU2F2 PPA2 PPIB PPIE PPM1G PPP1R15A PPP2CA PPP4R1 PPP4R3A PPWD1 PQBP1 PRDX1 PRELID1 PRF1 PRKCB PRMT2 PRNP PRSS23 PSMA5 PSMB4 PSMB8 PSME3IP1 PSMG2 PTGER2 PTPN12 PTPN4 PTPRA PTPRE PTTG1 R3HDM4 RAB11A RABL3 RAC2 RACK1 RAD21 RALA RANBP9 RAP1A RAP1B RASAL2 RASAL3 RASGRP1 RASSF1 RBFOX2 RBMS1 RBPJ RBX1 RCAN3 RCSD1 RDX REEP3 REEP5 RESF1 REV3L REX1BD RFTN1 RGCC RGS1 RHOC RHOG RILPL2 RNASEH2B RNASET2 RNF10 RNF145 RNF166 RNF213 RNF214 RNPC3 RPL3 RPL5 RPLP2 RPS14 RPS26 RPS27L RPS5 RTKN2 RTRAF RUNX3 S100A10 S100A11 S100A4 S1PR1 S1PR4 S1PR5 SAMD3 SAMD9 SAMD9L SAMHD1 SAMSN1 SAT1 SDHA SEC11A SELENOK SELL SELPLG SEM1 SEPTIN7 SERPINB1 SERPINB6 SESN3 SETDB2 SF3A1 SGMS1 SGTB SH2D2A SH3BGRL SHMT2 SIGIRR SIRAL2 SIRPG SIT1 SKA2 SKAP1 SLAMF1 SLAMF7 SLC12A6 SLC20A1 SLC25A5 SLC35F1 SLC4A7 SLFN5 SMAP2 SMC4 SMC6 SMCHD1 SMS SNRNP35 SNRPB SNX20 SOD1 SP110 SP4 SPATS2L SPOCK2 SPON2 SPTAN1 SQOR SRGN SRPRA SRSF2 SSR3 ST3GAL5 STAG1 STAM STAMBPL1 STARD3NL STAT1 STAT3 STAT4 STAT5B STK17A STK24 STK4 STMN1 STMP1 STOM STX7 STX8 SUB1 SUMO2 SUSD3 SVBP SYNE1 SYNE2 SYNE3 SYNRG SYTL2 SYTL3 TAB2 TAF7 TAF9 TAFA2 TAGLN2 TALDO1 TANK TAP1 TAP2 TAPT1 TBC1D4 TBCA TBX21 TC2N TCEAL4 TCF25 TCF7 TDRD3 TENT5C TFDP2 TFRC TGFBR2 THEM4 THEMIS TIAM1 TIGIT TIMM17B TIMM8B TLE5 TLK1 TM9SF2 TMBIM1 TMED2 TMEM123 TMEM154 TMOD3 TMPO TMSB10 TMSB4X TMT1A TNFRSF1B TNFRSF25 TNFRSF4 TNFSF10 TNIP1 TOMM7 TOX TP53INP1 TPGS2 TPM4 TPP1 TPP2 TPR TPST2 TPT1 TRA2B TRAF1 TRAF3IP3 TRAF5 TRAFD1 TRAK2 TRIB2 TRIM14 TRIM21 TRIM22 TRIM44 TRIM56 TRIM69 TSEN54 TSPAN32 TSPO TTC38 TTC39C TTC9C TTN TUBA1B TULP4 TXK TXN TXNDC17 TXNRD1 TYROBP UBB UBE2D2 UBE2L6 UBE2N UBE3C UBL3 UBL5 UBR5 UCHL5 UCP2 UFL1 UGP2 UHRF2 UPP1 UQCRB UQCRC2 USP15 USP8 UXS1 VAMP5 VAV3 VCF1 VIM VMP1 VPS13C VSIG1 WASHC3 WBP2 WNK1 WSB1 XAF1 XBP1 XRN1 YWHAB YWHAE YWHAQ ZAP70 ZBTB24 ZBTB35 ZC2HC1A ZCCHC9 ZCRB1 ZEB2 ZFC3H1 ZFP36L2 ZNF101 ZNF22 ZNF267 ZNF276 ZNF683 ZNF706 ZNF90 ZNF91

Column: 42003_2024_7289_MOESM4_ESM.xlsx-Fig_5f_xls-gene_id; 42003_2024_7289_MOESM5_ESM.xlsx-Supplementary_Figure_4_1_xls-gene_id
Genes (1425): AASDHPPT AATF ABCE1 ABHD14A ABHD14B ABI3 ABRACL ABT1 ACAA1 ACADVL ACBD3 ACIN1 ACSL4 ACTG1 ACTR2 ACTR3 ADAM10 ADAM8 ADAR ADD3 ADGRG1 ADSS2 AHNAK AHSA1 AIF1 AIMP1 AIP AK6 AKAP11 AKAP19 AKAP8L AKIRIN2 ALOX5AP AMBRA1 AMD1 ANAPC4 ANKLE2 ANKRD11 ANKRD12 ANKRD49 ANXA1 ANXA11 ANXA2R ANXA5 AP1S2 AP3S1 APBB1IP APC APMAP APOBEC3C APOBEC3G APOL6 APRT ARAP2 ARB2A ARCN1 ARF1 ARF6 ARGLU1 ARHGAP25 ARHGAP26 ARHGAP4 ARHGAP45 ARHGDIA ARHGDIB ARHGEF1 ARHGEF3 ARHGEF6 ARIH2 ARL1 ARL2 ARL4C ARL6IP1 ARL6IP5 ARL8A ARLN ARMC9 ARPC2 ARPC3 ARPC4 ARPC5 ARRB2 ARRDC1 ASAH1 ASCC2 ASF1A ASNSD1 ASXL1 ATF2 ATM ATP1A1 ATP2B1 ATP2B4 ATP5F1A ATP5F1C ATP5F1E ATP5MC2 ATP5MC3 ATP5ME ATP5MF ATP5MG ATP5MK ATP5PB ATP5PD ATP5PO ATP6AP1 ATP6V0B ATP6V0E1 ATP6V1G1 ATP8B2 ATXN2L AUP1 AZI2 BABAM1 BAIAP2L1 BANF1 BATF BAZ1B BCAP29 BCAS2 BCAS3 BCL7B BCL7C BEST1 BIRC3 BIRC6 BLOC1S1 BLOC1S4 BLOC1S6 BLTP1 BNIP2 BOD1L1 BRD4 BRD8 BRI3 BRIX1 BSG BST2 BTF3 BTG1 BTN3A1 BTN3A2 BTN3A3 C12orf57 C14orf119 C1QBP C21orf91 C9orf78 CALCOCO2 CALHM2 CALM2 CALM3 CALR CAMLG CAMTA1 CAPNS1 CAPRIN1 CAPZA1 CARD16 CARD8 CARS1 CASP1 CASP8AP2 CBX3 CCDC124 CCDC47 CCDC82 CCDC90B CCL4 CCL5 CCND2 CCND3 CCNG1 CCNH CCR5 CCT2 CCT3 CCT5 CCT6A CCT8 CD164 CD2 CD226 CD320 CD3D CD3G CD46 CD48 CD52 CD53 CD6 CD63 CD69 CD7 CD74 CD81 CD84 CD8A CD8B CDC42 CDC42EP3 CDC5L CDK2AP2 CDV3 CEBPB CELF1 CEP78 CERT1 CFL1 CGGBP1 CHCHD1 CHCHD2 CHCHD3 CHD1 CHD2 CHD3 CHD4 CHMP1B CHMP4B CHORDC1 CHURC1 CIAO2A CIAO2B CIB1 CIRBP CIRSR CKAP5 CKLF CLDND1 CLIC1 CLK4 CLTA CLTC CLVS1 CMC1 CMC2 CMTM3 CMTM7 CNIH4 CNOT1 CNOT6L CNPY2 COA3 COA4 COA5 COA6 COG2 COMMD3 COMMD6 COMMD7 COPB1 COPB2 COPS5 COPZ1 COX14 COX5A COX5B COX6A1 COX7B COX7C COX8A CPNE3 CRBN CREB1 CREBZF CRIPT CRTAM CSDE1 CSF3R CSKMT CSNK1A1 CSNK1G2 CSNK2B CSTB CTDNEP1 CTNNBL1 CTSC CTSD CTSW CX3CR1 CXCL8 CXCR3 CXCR4 CYB561D2 CYB5B CYBC1 CYLD CZIB DAD1 DARS1 DAXX DAZAP2 DBI DCAF5 DCTN1 DDIT4 DDOST DDT DDX1 DDX17 DDX23 DDX24 DDX39A DDX46 DDX5 DDX60 DECR1 DEDD2 DENND1C DENND2D DERL1 DGCR6L DGKZ DHPS DHX9 DIAPH1 DNAJA1 DNAJB1 DNAJB14 DNAJB6 DNAJC15 DOCK11 DOCK8 DPP7 DPY30 DR1 DRAP1 DTX3L DUSP1 DUSP2 DYNC1H1 DYNC1LI2 DYNLL1 DYNLRB1 DYNLT1 EAPP EBAG9 EBP ECI2 ECPAS EDF1 EEF1A1 EEF1B2 EEF1E1 EFHD2 EFR3A EHBP1L1 EIF1 EIF2S1 EIF2S3 EIF3A EIF3E EIF3H EIF3K EIF4A2 EIF4B EIF4E3 EIF4EBP2 EIF4G2 EIF4H EIF6 ELF1 ELK4 ELOB EMB EMC10 EMG1 ENO1 ENPP4 ENSA EOMES EPRS1 EPS15 EPSTI1 ERAP1 ERGIC2 ESD EVI2A EVI2B EVL EWSR1 EXOC1 EXOC5 FAM174C FAM32A FAM89B FBL FBXW5 FCER1G FCGR3A FCGR3B FCRL3 FGFR1OP2 FIP1L1 FKBP1A FKBP2 FKBP8 FLII FLOT1 FLOT2 FNBP4 FNTA FOS FOXN2 FPR1 FRYL FTH1 FTL FUS FYN FYRD1 G0S2 G3BP1 GABARAPL2 GADD45GIP1 GALNT1 GBP1 GBP2 GBP3 GBP4 GBP5 GCDH GCLM GDI2 GEMIN7 GET3 GIMAP1 GIMAP2 GIMAP4 GIMAP6 GIMAP7 GIMAP8 GLIPR1 GLOD4 GLRX GLTP GLUL GNAI2 GNAS GNB2 GNG2 GNG5 GNLY GNPTG GOLGA2 GOLGA4 GOPC GPI GPR171 GPR174 GPRIN3 GPSM3 GPX1 GRK2 GRK6 GRPEL1 GSTO1 GTF2H5 GUK1 GZMA GZMB GZMH GZMK GZMM H1-10 H1-2 H1-3 H1-4 H2AC20 H2AZ1 H2AZ2 H3-3B H4C3 HADHA HBA1 HBA2 HBB HBP1 HCLS1 HCST HECA HERPUD1 HIGD1A HIGD2A HIKESHI HINT1 HINT2 HLA-A HLA-DMA HLA-DPA1 HLA-DRA HLA-DRB1 HLA-E HMGB1 HMGN2 HNRNPA1 HNRNPA1L3 HNRNPA3 HNRNPAB HNRNPF HOPX HSD17B11 HSP90AA1 HSPA5 HSPA8 HSPB1 HSPD1 HSPE1 HSPH1 HUWE1 IAH1 IARS2 ICAM2 ICAM3 ICE2 ID2 IDH3B IDI1 IDS IER2 IER3IP1 IFI16 IFI35 IFITM1 IFITM3 IFNGR1 IGBP1 IKZF3 IL10RA IL2RB IL2RG IL7R ILF2 ILRUN IMP3 IMP4 ING3 ING4 INTS8 IPCEF1 IPO7 IQGAP1 IRAG2 IRAK4 IRF2 ISCU ISG15 ISG20 ITGA4 ITGB1 ITGB7 JAGN1 JAK1 JMJD1C JPT1 JTB JUN JUNB JUND KARS1 KCNAB2 KDELR1 KDELR2 KDM2A KDM5B KIAA0040 KLF13 KLF2 KLF3 KLF6 KLHDC2 KLRB1 KLRD1 KLRF1 KLRG1 KMT2A KMT2C KMT2E KPNB1 KRAS KRIT1 KRT10 KTN1 LAIR1 LAIR2 LAMTOR1 LAMTOR2 LAP3 LAPTM4A LARS1 LASP1 LAX1 LBH LCK LCP1 LDHB LEPROT LEPROTL1 LGALS8 LIMA1 LIMD2 LNPEP LPAR6 LPIN2 LPXN LRIF1 LRP10 LSM2 LSM4 LSM6 LSM7 LTB LTN1 LUC7L3 LYZ MACF1 MACROH2A1 MAD1L1 MAMDC2 MAN1A2 MAN2A1 MAP2K2 MAP3K8 MAP4K1 MAP7D1 MAPK1 MAPK1IP1L MAPRE2 MAT2B MAZ MBD4 MBNL1 MCM3 MCMBP MCTS1 MCUB MDH1 ME2 MECOM MED1 MED10 MED11 MED15 MEF2D MESD METRNL METTL23 METTL5 MGAT4A MGST3 MIA2 MIA3 MICOS10 MICOS13 MIDN MIF MITD1 MKRN1 MLF2 MLH3 MMP24OS MNDA MOB1A MORC3 MORF4L1 MORF4L2 MPLKIP MRFAP1 MRFAP1L1 MRPL18 MRPL20 MRPL34 MRPL36 MRPL42 MRPL43 MRPL48 MRPL50 MRPL51 MRPL52 MRPS14 MRPS16 MRPS18C MRPS31 MRPS6 MSH2 MSN MT-ATP6 MT-ATP8 MT-CO1 MT-CO2 MT-CO3 MT-CYB MT-ND4L MT-ND6 MT1E MT1F MT1X MT2A MTCH1 MTIF3 MTLN MTPN MTRFR MUS81 MXD4 MYCBP2 MYDGF MYL12A MYL12B MYO1F MYOM2 N4BP2L2 NAA10 NACA NAMPT NAP1L1 NAP1L4 NAPA NARS1 NASP NBEAL1 NCBP2 NCBP2AS2 NCK1 NCKAP1L NCOR2 NDUFA11 NDUFA13 NDUFA2 NDUFA8 NDUFA9 NDUFAB1 NDUFAF3 NDUFAF4 NDUFB1 NDUFB3 NDUFB4 NDUFB5 NDUFB8 NDUFC1 NDUFC2 NDUFS4 NDUFS6 NDUFS7 NDUFV1 NEDD8 NENF NFATC2 NFE2L2 NFKBIA NFYB NIBAN1 NIFK NKG7 NKTR NME3 NMI NMT1 NOL8 NOP10 NOP53 NOP56 NOP58 NPAT NSA2 NSD3 NSMCE3 NSUN2 NUCB1 NUCB2 NUDC NUDT5 NUP50 NUP62 OAS2 OASL OAZ1 OCIAD1 OCIAD2 OGA OGT OOEP ORMDL2 OST4 OSTC OSTF1 OTUD5 P4HB PA2G4 PACS1 PAK2 PAPOLG PARK7 PARP4 PARP9 PATL2 PBXIP1 PCBP2 PCM1 PDCD10 PDCD4 PDCD6 PDCD6IP PDE3B PDHA1 PDHB PDIA3 PDLIM2 PEBP1 PET100 PGLS PHB2 PHF21A PHPT1 PIGS PIK3R1 PIM1 PIN1 PJA2 PKM PKN1 PKN2 PLAAT3 PLAAT4 PLAC8 PLEK PLEKHA1 PLEKHA2 PLEKHA7 PLEKHF1 PLIN2 PLXND1 PMAIP1 PMF1 PNKD PNRC2 POLR1F POLR1H POLR2B POLR2E POLR2G POLR2I POLR2K POLR2L PPDPF PPIA PPID PPIE PPP1CB PPP1CC PPP1R15A PPP1R18 PPP2CA PPP2R2D PPP3CC PPP4R3B PPP6R2 PPWD1 PQBP1 PRDM1 PRDX1 PRDX2 PRDX3 PRF1 PRKACB PRKAR1A PRKCH PRKDC PRR13 PRR5 PRR5L PRRC2C PRSS23 PSAP PSENEN PSMA1 PSMA2 PSMA3 PSMA4 PSMA5 PSMB1 PSMB2 PSMB3 PSMB6 PSMB8 PSMB9 PSMC6 PSMD7 PSMD8 PSME1 PSME2 PSME3IP1 PSMG2 PSPC1 PTBP3 PTEN PTGDR PTGES3 PTMA PTMS PTP4A2 PTPN18 PTPN22 PTPN4 PTPN6 PTPRA PTPRC PTPRE PUF60 PUM2 PXN PYCARD PYCR2 R3HDM4 RAB10 RAB11A RAB1B RAB29 RAB5A RAB5C RAB5IF RAB8B RABAC1 RAC2 RACK1 RAD21 RALY RAN RANBP2 RAP1A RAP1B RAPGEF1 RARS1 RASAL2 RASAL3 RASGRP2 RBBP6 RBFOX2 RBIS RBL2 RBM12 RBM25 RBM26 RBM38 RBM5 RBM8A RBX1 RDH11 RECQL REEP5 RELA RESF1 RETREG2 REX1BD RGS10 RHOA RHOF RHOH RHOT2 RIF1 RLIM RNASET2 RNF125 RNF126 RNF145 RNF149 RNF166 RNF181 RNF213 RNF5 RNF7 RNH1 RNPEPL1 RO60 ROCK1 RPA3 RPL10 RPL10A RPL12 RPL13 RPL13A RPL14 RPL15 RPL18A RPL19 RPL21 RPL22 RPL22L1 RPL23 RPL23A RPL24 RPL26 RPL27 RPL27A RPL28 RPL3 RPL30 RPL34 RPL35 RPL35A RPL37 RPL37A RPL38 RPL4 RPL41 RPL5 RPL6 RPL7 RPL7A RPL7L1 RPL8 RPL9 RPLP0 RPLP1 RPLP2 RPN2 RPS10 RPS11 RPS12 RPS13 RPS15A RPS16 RPS17 RPS18 RPS20 RPS21 RPS23 RPS24 RPS25 RPS26 RPS27A RPS27L RPS28 RPS29 RPS3 RPS3A RPS4X RPS5 RPS6 RPS7 RPS8 RPS9 RPSA RSBN1L RTF1 RTF2 RTRAF RUNX3 S100A10 S100A11 S100A12 S100A8 S1PR1 S1PR4 S1PR5 SACM1L SAFB SAMD9 SAMD9L SAMHD1 SAP18 SAP30BP SARAF SARS1 SAT1 SAT2 SBDS SBNO1 SCAF11 SCAF8 SCAI SCAND1 SCP2 SDAD1 SDF2 SDF4 SDHA SDHAF2 SDHAF3 SDHC SDHD SDR39U1 SEC11A SEC61B SEC62 SELENOF SELENOH SELENOK SELENOT SELL SEM1 SEPHS2 SEPTIN1 SEPTIN6 SEPTIN7 SEPTIN9 SERINC1 SERINC3 SERPINB1 SERPINB6 SETX SF3A2 SF3B2 SF3B4 SFPQ SFT2D2 SH2D1A SH2D2A SH3BGRL SH3BP1 SHFL SIRAL2 SIT1 SKA2 SKAP1 SKIC3 SLAMF6 SLAMF7 SLC25A3 SLC25A37 SLC27A4 SLC2A3 SLC35F1 SLC4A7 SLC66A3 SLC75A1 SLFN5 SLK SMARCC2 SMC1A SMDT1 SMG1 SMIM10L1 SMIM12 SMIM15 SMIM26 SMIM30 SMIM7 SMU1 SNAPIN SNRNP27 SNRPA SNRPA1 SNRPC SNRPD3 SNRPE SNRPF SNRPN SNX5 SOAT1 SP3 SP4 SPATA13 SPCS2 SPCS3 SPN SPOCK2 SPSB3 SRA1 SRGN SRM SRP19 SRPK2 SRRM1 SRSF1 SRSF2 SRSF3 SRSF4 SRSF5 SRSF6 SSB SSBP1 SSBP3 SSR1 SSR2 SSR3 ST3GAL5 ST6GAL1 STAT1 STIM2 STING1 STK17A STK38 STK4 STOM STUB1 STX16 SUCLG1 SUMF2 SUMO2 SUMO3 SUPT16H SUPT20H SUPT4H1 SUPT5H SURF4 SVIP SYAP1 SYNCRIP SYNE1 SYNE2 SYNRG SYS1 SYT11 SYTL2 SYTL3 TAF15 TAF1D TAF9 TAOK3 TAP1 TAP2 TARS1 TASOR TBC1D10C TBK1 TC2N TCEA1 TCF25 TCP1 TENT2 TES TGFB1 TGFBR1 TGFBR2 TGFBR3 TGOLN2 THAP5 THOC2 TIA1 TIAL1 TIGIT TIMMDC1 TIMP1 TIPE2 TLE5 TM9SF2 TMA7 TMBIM4 TMBIM6 TMC6 TMC8 TMCO1 TMED2 TMED5 TMED9 TMEM106B TMEM123 TMEM14B TMEM160 TMEM167A TMEM170A TMEM208 TMEM256 TMEM259 TMEM33 TMEM43 TMEM9B TMPO TMSB10 TMSB4X TMUB1 TMX1 TMX3 TNFAIP3 TNFAIP8 TNFRSF1A TNFRSF1B TNFSF10 TNFSF12 TNFSF14 TNRC6B TOB1 TOB2 TOP2B TOR1AIP1 TPM3 TPM4 TPP1 TPT1 TRAF3IP3 TRAF5 TRAM1 TRANK1 TRAPPC1 TRAPPC6A TRAT1 TRIM38 TRIM56 TRIM69 TRIP12 TRIR TRMT13 TRPC4AP TRPM7 TSC22D3 TSC22D4 TSEN54 TSNAX TSPAN32 TSPYL2 TSR2 TSTD1 TTC14 TTC3 TTC39C TUBA1A TUBB TUT4 TUT7 TWF2 TXNDC12 TXNDC17 TXNDC9 TXNIP TXNL1 TXNRD1 UBA52 UBA6 UBE2A UBE2B UBE2D2 UBE2E3 UBE2F UBE2J1 UBE2L6 UBE2N UBE2R2 UBE2V2 UBE3C UBL5 UBLCP1 UBR5 UCHL5 UFSP2 UGP2 UHMK1 UPF3A UQCR11 UQCRB UQCRC1 UQCRC2 UQCRFS1 UQCRH UQCRHL URI1 USO1 USP1 USP14 USP15 USP24 USP28 USP34 UTP6 UTRN UXT VAMP2 VBP1 VCAN VCL VCPIP1 VDAC1 VDAC3 VHL VIM VKORC1 VMA21 VMP1 VPS13A VPS13C VPS35 VPS36 VPS41 WAPL WAS WASHC3 WASHC4 WBP11 WDR26 WDR45 WDR82 WDR83OS WHAMM WNK1 WSB1 WTAP XAF1 XCL2 XIAP XPO1 XRCC5 XRN1 YARS1 YIPF4 YPEL3 YPEL5 YWHAE YWHAZ YY1 ZAP70 ZBTB11 ZBTB38 ZBTB7A ZC3H13 ZC3H14 ZCRB1 ZDHHC20 ZFAND2B ZFP36L2 ZKSCAN1 ZMAT2 ZNF146 ZNF217 ZNF22 ZNF24 ZNF428 ZNF451 ZNF655 ZNF683 ZNF770 ZNF830 ZNF90 ZNF91 ZRSR2 ZYX

Column: 42003_2024_7289_MOESM4_ESM.xlsx-Fig_6d_1_xls-names
Genes (358): ABHD2 ACTG1 ADAR ADD3 ADGRE2 AIF1 ALDH1A2 ALOX5AP ALPK1 AMPD2 ANXA1 ANXA3 APMAP APOL2 APOL6 ARAP1 ARF4 ARHGAP15 ARHGAP26 ARHGAP45 ARPC3 ARPC4 ASAH1 ATF6 ATP5F1E ATP5MG ATP5MJ BID BLOC1S1 BRD2 BTNL8 C9orf72 CALM2 CAMK1D CARS2 CASS4 CAST CCNY CCPG1 CD164 CD52 CDA CDC42SE2 CDKN2D CEBPB CFD CFP CHI3L1 CHMP1B CHMP5 CHST11 CHSY1 CKLF CLEC7A CMTM2 CNOT1 CORO1A CPQ CRISPLD2 CSF3R CST7 CSTA CSTB CTSD CXCL8 CXCR4 CYP4F3 CYTH4 CYTIP DAPP1 DDIT3 DDX21 DDX60L DGAT2 DHX34 DOCK5 DTX3L DYSF EFHD2 EGLN1 EHBP1L1 EIF2AK2 ELF2 EMB EPHB1 EPSTI1 ERGIC1 EVI2A FBXO33 FBXW7 FCGR2A FCGRT FCN1 FFAR2 FGL2 FKBP1A FNDC3B FTH1 G0S2 GAB2 GAPDH GAPT GBP1 GBP5 GIMAP4 GLT1D1 GLUL GNA13 GNAI3 GNAQ GNG2 GNG5 GPCPD1 GRN H2AC6 H2AZ1 H3-3A H3-3B H3-5 HBA1 HBB HCK HECW2 HERC5 HMGB2 HOOK2 HRH2 HSD17B11 HSPA1A HSPA5 HSPA6 IDI1 IDS IER2 IFI16 IFI35 IFI44 IFI6 IFIH1 IFIT1 IFIT2 IFIT3 IFITM1 IFNGR1 IL13RA1 IL1R2 IL1RAP IL1RN IL2RG IQGAP2 IRF1 IRF7 IRS2 ISG15 ISG20 ITGAM ITGAX JTB JUN JUNB KATNBL1 KLF3 KPNB1 LAMTOR4 LGALS1 LILRA5 LIMD2 LIMK2 LRG1 LRRK2 LY6E LYN LYZ MAP1LC3B2 MAP3K8 MARCHF1 MARCHF7 MEF2D MIDN MKNK2 MME MMP9 MORF4L2 MSL3 MSRB1 MT2A MX1 MX2 MYL12A NAGK NAMPT NBN NCF1 NCOA1 NDEL1 NEDD9 NFKBIA NIBAN1 NINJ1 NMI NT5C3A NUB1 NUP214 NUP98 OASL OAZ1 OGA OOEP PACSIN2 PADI2 PADI4 PARP14 PARP9 PBXIP1 PDE3B PDE4B PELI1 PGD PGGHG PGLYRP1 PGS1 PHACTR1 PHF11 PIK3R5 PLAUR PLBD1 PLP2 PLSCR1 PPCDC PRELID1 PRR13 PRRG4 PSMB9 PSME2 PTEN PTMA PTP4A1 PTP4A2 PTPRC PTPRE PTPRJ QKI QPCT RAB27A RAB31 RAB3D RAB5C RAB5IF RBP7 REL RESF1 RFLNB RGS2 RIGI RILPL2 RLF RNASET2 RNF149 RNF166 RNF213 RPL12 RPL13 RPL13A RPL18A RPL21 RPL23A RPL27 RPL37 RPL37A RPL9 RPLP2 RPS12 RPS13 RPS21 RPS23 RPS26 RPS27 RPS27A RPS28 RPS29 RPS3A RSAD2 S100A12 S100A4 S100A6 S100A8 S100A9 S100P SAMD9 SAMD9L SAMHD1 SBF2 SCLT1 SEC14L1 SELENOK SELL SEPTIN7 SGK1 SH2D3C SHKBP1 SIGLEC10 SIRPB1 SLC12A6 SLC15A4 SLC25A37 SLC40A1 SLC43A2 SMAP2 SOD2 SORL1 SP100 SRPK1 SSH2 STAT1 STAT2 STK10 SUPT4H1 SUPT5H SYAP1 SYNE2 TAP1 TBXAS1 TET2 TKT TLR2 TLR4 TMCC1 TMEM123 TMSB10 TNFAIP6 TNFRSF1B TNFSF10 TNFSF13B TOM1 TPR TRANK1 TREM1 TRIM22 TSPO TUT7 TXN TYMP UBE2J1 UBE2L6 UQCR11 USP10 USP32 VAMP2 VIM WSB1 XAF1 XPO6 XRN1 ZBP1 ZC3HAV1 ZCCHC2 ZFAND3 ZNF106

Column: 42003_2024_7289_MOESM4_ESM.xlsx-Fig_6d_2_xls-names
Genes (500): ACAP1 ACSL1 ACTB ACTG1 ADD3 ADGRE2 ADGRE5 AGTRAP AIF1 AKAP13 ALDH1A2 ALOX5 ALOX5AP ALPK1 AMPD2 ANP32A ANPEP ANXA3 AP1S2 APAF1 APLP2 APMAP APOL2 APOL6 ARHGAP15 ARHGAP25 ARHGAP26 ARHGAP30 ARHGAP45 ARID3A ARID4B ARPC3 ARPC4 ASAH1 ATF6 ATM ATP2A3 ATP2B1 ATP5F1E ATP5MG ATP5MJ ATP6V1G1 B2M BACH1 BAZ1A BID BLOC1S1 BRI3 BST1 BTG2 BTN3A1 BTNL8 C19orf38 C1orf162 CA4 CALM1 CAMK1D CAP1 CAPZB CARS2 CASS4 CCNY CCPG1 CCR1 CD300A CD44 CD52 CD55 CD74 CDA CDC42SE2 CFL1 CFP CHD1 CHI3L1 CIMAP1B CIRSR CKAP4 CKLF CLEC2B CLEC4D CLEC7A CLIP1 CMTM2 CMTM3 CORO1A CPPED1 CPQ CR1 CRISPLD2 CSF2RB CSF3R CSGALNACT2 CSNK1G2 CSRNP1 CST7 CSTA CSTB CTSC CTSD CXCL8 CXCR2 CXCR4 CYBA CYFIP2 CYLD CYP4F3 CYRIA CYTH4 DAPK2 DAPP1 DBNL DDX60L DEK DHRS7 DICER1 DMXL2 DNAJC3 DOCK5 DOK3 DRAP1 DTX3L DUSP6 DYSF EFHD2 EHBP1L1 EHD1 EIF4E3 EIF4G2 ELF1 EMB ENO1 ENTPD1 EPHB1 ERBIN ERICH1 F5 FAM107B FAS FBXW7 FCN1 FFAR2 FGR FKBP1A FKBP5 FKBP8 FLNA FNDC3B FOS FOSL2 FRAT2 FTH1 FYB1 G0S2 G6PD GADD45B GAPDH GAPT GBP1 GBP2 GBP5 GCA GIMAP4 GK GLIPR1 GLIPR2 GLT1D1 GNAI3 GNAQ GNAS GNG2 GNG5 GOLGB1 GPAT3 GPBP1 GPCPD1 GPR65 GRINA GRK6 GRN H2AC6 H2AZ1 H3-3B H3-5 HACD4 HCK HEBP2 HERC5 HIP1 HMGB2 HOOK2 HRH2 HSD17B11 HSH2D HSPA1A HSPA5 ICAM1 IER2 IER3 IER5 IFI16 IFI6 IFIH1 IFIT1 IFIT2 IFIT3 IFITM1 IFITM3 IL13RA1 IL17RA IL1B IL1RAP IMPDH1 IQGAP2 IRF7 ISG15 ISG20 ITGAM ITGB2 ITPK1 IVNS1ABP JAK3 JAML JARID2 JMJD1C JUN KATNBL1 KLF6 LAMP1 LAMTOR4 LAMTOR5 LBR LCP1 LCP2 LGALS1 LGALS9 LILRA5 LILRA6 LIMD2 LIMK2 LRRC4 LRRFIP1 LSP1 LY6E LYN LYZ MAN1A1 MAP3K8 MAP4K4 MAPK14 MARCKS MBNL1 MCTP2 MED25 MEGF9 METTL9 MGAM MME MMP9 MORF4L2 MPP1 MPZL1 MPZL3 MSL3 MT2A MX1 MX2 MYH9 MYL12A MYL6 MYO5A NAPA NBEAL2 NBN NCF1 NCF4 NCOA1 NEDD9 NFE2 NFKB2 NFKBIA NFKBIZ NIBAN1 NLRP12 NMI NPC2 NPL NQO2 NUB1 NUP214 OAZ1 OAZ2 ORAI2 OSCAR P2RX1 P2RY13 PADI2 PADI4 PARP14 PARP9 PBXIP1 PCNX1 PDCD4 PDE4B PECAM1 PELI1 PFKFB3 PFN1 PGD PGGHG PGLYRP1 PHACTR1 PHF20 PHOSPHO1 PI3 PIK3AP1 PIM3 PKM PLAUR PLBD1 PLCB2 PLK3 PLP2 PLSCR1 PMAIP1 PNPLA2 PPCDC PPFIA1 PPIF PPP1CA PPP1R12B PPP1R9B PPP2R5A PRAM1 PRDX5 PRELID1 PRKD2 PRMT2IP PROK2 PRR13 PSAP PSMA7 PSMB9 PSME1 PSME2 PTAFR PTGS2 PTMA PTPRC PTPRN2 PXK PYGL QKI QPCT RAB18 RAB27A RAB3D RAB5IF RABGAP1L RAP1A RASA2 RBL2 RBP7 RBPJ REEP5 REL RERE RESF1 RFLNB RGL4 RGS14 RGS2 RICTOR RIGI RILPL2 RNF10 RNF13 RNF149 RNF213 RNPEPL1 RPL5 RSAD2 RTN3 RUBCNL S100A11 S100A12 S100A4 S100A6 S100A8 S100A9 S100P S1PR4 SAMD9 SAMD9L SAMHD1 SAMSN1 SAT1 SBF2 SCLT1 SEC14L1 SEC62 SECTM1 SELL SERPINA1 SET SETX SGK1 SH3KBP1 SHISA5 SIGLEC10 SIK3 SIRPB1 SLC12A6 SLC15A4 SLC25A37 SLC2A3 SLC37A3 SLC40A1 SLC43A2 SLK SLTM SMAP2 SNX3 SP100 SP110 SQSTM1 SRPK1 SSH2 STAT1 STAT2 STEAP4 STK10 STK17A STK17B STK38 STK40 STX10 SULF2 SULT1A1 SYNE1 SYNE2 TAGLN2 TANK TAP1 TAPBP TBC1D10C TBXAS1 TET2 TIMP1 TKT TLR2 TLR4 TMCC1 TMEM120A TMEM123 TMEM154 TMEM91 TMX4 TNFAIP2 TNFAIP3 TNFAIP6 TNFRSF1B TNFSF13B TP53I11 TPM3 TPR TRANK1 TREM1 TRIM22 TRIM38 TRIOBP TSC22D3 TSPO TUBA4A TUT7 TXN TXNIP TZMP1 UBE2J1 UBE2L6 UBN1 USP10 USP15 USP32 VAPA VIM VMP1 VNN2 WSB1 XAF1 XRN1 YWHAB ZCCHC2 ZFP36 ZFP36L2 ZNF106 ZNF267 ZNF281 ZNFX1 ZYX

Column: 42003_2024_7289_MOESM4_ESM.xlsx-Fig_6d_3_xls-names
Genes (338): ABTB1 ACAP1 ACTB ADAR ADD3 ADGRE5 ADIPOR1 AFF1 ALOX5 ALOX5AP ANP32A ANPEP APLP2 APMAP APOBEC3A APOL2 APOL6 ARPC3 ATG3 ATP2A3 ATP6V1G1 BACH1 BAZ1A BLTP1 BSG BST1 BST2 BTN3A1 BTN3A2 BTNL8 C5AR1 CAB39 CALM1 CALM2 CAP1 CARD16 CASP1 CASP4 CAT CATIP CCDC69 CCNG2 CCR1 CD14 CD55 CD63 CD74 CDA CDKN2D CFD CHMP5 CIMAP1B CIRSR CKAP4 CLEC12A CLEC2B CLIP1 CMPK2 CPD CR1 CSGALNACT2 CST7 CTSD CXCL8 CYP4F3 DAPK2 DAPP1 DDX60 DDX60L DEK DHRS7 DMXL2 DNAJA1 DNAJC3 DOK3 DRAP1 DTX3L DUSP6 EIF2AK2 ELF1 EMP3 EPSTI1 FAM107B FAM111A FAM8A1 FAS FCGR1A FCGR2A FCN1 FERMT3 FFAR2 FGL2 FLII FMR1 FOSL2 FYB1 G6PD GADD45B GAPDH GBP1 GBP2 GBP4 GBP5 GIMAP4 GK GLIPR1 GNAS GNG2 GPBP1 GPCPD1 GRK6 GSTK1 H2AC6 H2AZ1 H3-3A H3-3B HBA1 HBA2 HBB HCLS1 HECW2 HELZ2 HERC5 HLA-A HLA-DRA HMGB2 HSH2D HSPA6 IFI16 IFI35 IFI44 IFI44L IFI6 IFIH1 IFIT1 IFIT2 IFIT3 IFIT5 IFITM1 IFITM3 IGSF6 IL1B IL1R2 IL1RN IL2RG IRF1 IRF2 IRF7 IRS2 ISG15 ISG20 ITGAM ITGB2 IVNS1ABP KCNJ2 KPNB1 LACTB LAP3 LBR LGALS9 LPCAT2 LRRK2 LY6E LY96 LYSMD2 LYZ MAP1LC3B2 MAP4K4 MAPK3 MAPKAPK2 MARCHF1 MAST3 MAT2B MCTP2 MEF2D MEGF9 METTL9 MGAM MIA3 MLKL MME MMP9 MT2A MX1 MX2 MYH9 MYL6 MYO9B NADK NAGK NAPA NDUFB6 NIBAN1 NLRC5 NMI NPC2 NSD3 NT5C3A NUB1 NUCB1 OAS1 OAS2 OAS3 OASL OGA OOEP OSCAR P2RX1 PADI4 PAIP2 PARP14 PARP9 PCNX1 PDLIM7 PFKFB3 PFN1 PGD PGK1 PGLYRP1 PHF11 PHF12 PIK3AP1 PLP2 PLSCR1 PML POLB PRAM1 PRDX5 PRKD2 PRKDC PROK2 PRR13 PRRG4 PSMA7 PSMB8 PSMB9 PSME1 PSME2 PTP4A1 PXN PYGL QPCT RAB27A RAB5IF RAD23B RBBP6 RBCK1 RBP7 RERE RESF1 RFLNB RGL4 RHBDF2 RICTOR RIGI RIPK2 RNF166 RNF213 RNF44 RPS26 RSAD2 RUBCNL S100A12 S100A4 S100A6 S100A8 S100P SAMD9 SAMD9L SAMHD1 SAMSN1 SAT1 SEC62 SECTM1 SELL SEPTIN7 SERPING1 SH3BGRL3 SHISA5 SLC11A1 SLC2A3 SLK SMCHD1 SNX18 SOD2 SP100 SP110 SP140 STAT1 STAT2 STK17B STX11 STXBP5 SULF2 SULT1A1 TAGAP TAP1 TKT TMCC3 TMEM120A TMEM123 TMEM140 TMSB10 TMX4 TNFAIP2 TNFAIP6 TNFSF10 TNFSF13B TOM1 TOPORS TRAF3IP3 TRAFD1 TRANK1 TRIB1 TRIM21 TRIM22 TRIM38 TRIM56 TSPO TUBA4A TUT7 TXN TXNIP TYMP UBE2L6 UNC93B1 USP25 UTRN VAPA VCPIP1 VIM XAF1 XRN1 ZBP1 ZC3HAV1 ZCCHC2 ZNFX1 ZYX

Column: 42003_2024_7289_MOESM4_ESM.xlsx-Fig_6d_4_xls-names
Genes (377): ABTB1 ACSL1 ACTB ADD3 ADGRE2 ADGRG3 ADM AIF1 AKAP9 AKIRIN2 ALDH1A2 ALOX5 ALOX5AP AMD1 ANKRD12 ANPEP ANXA3 AOAH AP5B1 APMAP APOBEC3A AQP9 ARHGAP26 ARHGAP45 ARIH1 ARPC3 ARPC4 ARRB2 ATP11B ATP5MF ATP5MG ATRX BASP1 BCL3 BCL6 BLOC1S1 BRI3 BST1 BTG2 BTN3A2 BTNL8 C19orf38 C9orf72 CACUL1 CALM2 CCL4 CCL4L2 CD14 CD44 CD52 CD55 CD74 CD83 CDA CDKN2D CEBPB CFD CFL1 CHD4 CHMP1B CHURC1 CKAP4 CKLF CLEC12A COX6A1 COX7C COX8A CPPED1 CR1 CST7 CTBS CTSC CXCL8 CXCR4 CYP4F3 CYSTM1 DAPK2 DDX60L DENND10 DHRS7 DICER1 DNAJA1 DOK3 DRAP1 DUSP6 DYNC1LI1 DYNLT1 DYSF EEF1A1 EGR1 EIF2AK2 EIF3A ELF2 EMP3 ERBIN EVI2A FBXL5 FBXO33 FCGR2A FCN1 FGR FLOT2 FOSB FOSL2 GAB2 GAPDH GBP5 GLUL GNB2 GNG2 GPX1 GRINA GRK6 GSTP1 H2AC6 H2AZ1 H3-3A H3-3B H3-5 HCAR2 HEBP2 HECW2 HERC5 HLA-DRA HMGB2 HSD17B11 HVCN1 HYCC2 ICAM1 IDI1 IDS IER3 IER5 IFI16 IFI6 IFIT1 IFIT2 IFIT3 IFRD1 IL17RA IL1B IL1R2 IL2RG IL4R IRS2 ISG15 ITGAM JTB JUN KCNJ15 KCNJ2 KLF10 KLF2 LAMTOR5 LBR LGALS1 LILRA5 LIMD2 LIMK2 LRG1 LY6E MAP1LC3B2 MAP4K4 MAPK14 MAPKAPK2 MARCHF1 MARCKS MCTP2 MEF2C MEGF9 MGAM MME MMP9 MPEG1 MT-CO1 MT-ND3 MT-ND5 MX1 NAMPT NAPA NCF1 NCOA4 NDUFB1 NEDD8 NFIL3 NFKB2 NFKBIA NIBAN1 NKTR NPC2 NT5C3A OAZ1 OGA OOEP OSCAR OST4 P2RX1 P2RY13 PADI4 PARP14 PBX2 PCNX1 PELI1 PET100 PFKFB3 PGD PGLYRP1 PGS1 PHF12 PI3 PLEKHO2 PLP2 PLSCR1 PLXDC2 PMAIP1 PPIF PPP1R15B PPP2R5A PROK2 PRR13 PSENEN PTAFR PTGS2 PTMA PTP4A1 PTP4A2 PXN PYGL QPCT RAB5C RAB5IF RABGAP1L RASA2 RESF1 RFLNB RGL4 RHOQ RIGI RNASET2 RNF10 RNF149 RNF166 RPL10 RPL11 RPL12 RPL13 RPL13A RPL14 RPL15 RPL18 RPL18A RPL19 RPL21 RPL23 RPL23A RPL24 RPL26 RPL27 RPL27A RPL29 RPL3 RPL30 RPL31 RPL32 RPL35 RPL35A RPL36 RPL37 RPL37A RPL38 RPL39 RPL6 RPL7 RPL7A RPL8 RPL9 RPLP0 RPLP1 RPLP2 RPS11 RPS12 RPS13 RPS15 RPS15A RPS16 RPS18 RPS19 RPS2 RPS20 RPS21 RPS23 RPS24 RPS25 RPS26 RPS27 RPS27A RPS28 RPS29 RPS3 RPS3A RPS6 RPS8 RUBCNL S100A12 S100A4 S100A6 S100A8 S100A9 S100P SAMSN1 SBF2 SBNO2 SELL SEPTIN7 SGK1 SIGLEC10 SIRPB1 SLC11A1 SLC2A3 SNX18 SOCS3 SOD2 SP100 SPI1 SPTY2D1 SRA1 SRPK1 STAT5B STK17B SULF2 SULT1A1 SUMO2 SUPT4H1 SYAP1 TCF25 TGFB1 TKT TLR6 TMBIM4 TMCC3 TMSB10 TMX4 TNFAIP2 TNFAIP3 TNFAIP6 TNFSF10 TNFSF13B TPT1 TRAF3IP3 TRIM22 TSC22D3 TSPO TUBA1A TUBA4A TUT7 TXN TXNIP TZMP1 UBA52 UBALD2 UBXN2B UQCR10 UQCR11 VAMP2 VIM VNN2 WDR83OS WLS WNK1 XAF1 XPO6 ZC3HAV1 ZEB2 ZFP36 ZFP36L2 ZMIZ1 ZYX
